Gene lists read by software from the paper's tables and supplementary files (Rummagene). Names were converted to human gene symbols, whatever the organism studied; row order is not kept.

Genes (32): ABCA13, ACACB, AIMP1, ASPA, ATRIP, CAMKK2, CDC42BPG, CTNNA3, DEGS1, ENDOU, EXOSC10, FBLN5, GPLD1, HEPACAM, HSP90B1, IGSF9B, IQUB, KLHL21, KNTC1, LMO7, MAP3K21, MGAM, MLC1, PACC1, PELP1, PITPNM3, POLR3B, RAB22A, RAPGEF3, SYNM, WDR87, XPA
Column: 41431_2026_2182_MOESM1_ESM.xlsx-Sheet1-Supplimentary_Table_1_List_of_variants_remaining_after_initial_filtering

Paper: PMC13634037
